Paper: PMC10090947
Gene lists read by software from the paper's tables and supplementary files (Rummagene). Names were converted to human gene symbols, whatever the organism studied; row order is not kept.

Column: MSB-19-e11024-s014.xlsx-Fig_2_SAINT_SCORE_Interactors-gene_name
Caption: and phosphorylation sites in response to phosphatase inhibition (Fig 2A; Appendix Fig S2A–H; Dataset **EV1**)  Dataset EV1  Click here for additional data file
Genes (2383): AAAS, AAMP, AARS1, ABCB10, ABCB6, ABCB7, ABCD1, ABCD3, ABCE1, ABCF1, ABCF2, ABHD12, ABHD18, ACAA2, ACACA, ACACB, ACAD11, ACAD9, ACADM, ACADSB, ACAT1, ACAT2, ACIN1, ACLY, ACO2, ACOT13, ACOT7, ACOT8, ACOT9, ACP1, ACSL3, ACSL4, ACTB, ACTG1, ACTL6A, ACTN1, ACTN4, ACTR1A, ACTR1B, ACTR2, ACTR3, ACTR3B, ACTR3C, ADAR, ADCY10, ADD1, ADH5, ADNP, ADPGK, ADSL, ADSS2, AFDN, AFG3L2, AGK, AGPAT5, AGPS, AHCY, AHNAK, AHSA1, AIFM1, AIMP1, AIMP2, AIP, AK2, AKAP12, AKAP8, AKAP8L, ALB, ALDH16A1, ALDH18A1, ALDH2, ALDH3A2, ALDH7A1, ALDH9A1, ALDOA, ALDOC, ALG1, ALG3, ALKBH2, ALYREF, AMOT, AMOTL1, AMOTL2, ANAPC7, ANKHD1, ANP32A, ANP32E, ANXA1, ANXA11, ANXA2, ANXA5, ANXA6, AP2A1, AP2A2, AP2B1, AP3B1, AP3B2, APC, APEX1, API5, APMAP, APOB, APOD, APOOL, APRT, ARAF, ARCN1, ARF1, ARF3, ARF5, ARF6, ARFIP1, ARHGDIA, ARHGEF2, ARID1A, ARL1, ARPC2, ARPC3, ARPC4, ASAP2, ASNS, ATAD1, ATAD3A, ATAD3B, ATIC, ATP1A1, ATP1B3, ATP23, ATP2A2, ATP5F1A, ATP5F1B, ATP5F1C, ATP5F1D, ATP5ME, ATP5MF, ATP5MG, ATP5MK, ATP5PB, ATP5PD, ATP5PF, ATP5PO, ATP6V1A, ATP6V1B1, ATP6V1B2, ATP6V1D, ATP6V1E1, ATP6V1F, ATXN10, ATXN2, ATXN2L, AUP1, AURKA, AURKB, B3GALT6, BABAM1, BAG2, BAG3, BAG4, BAG6, BANF1, BASP1, BAZ1A, BCAP31, BCAS2, BCLAF1, BCS1L, BLVRA, BLVRB, BMS1, BOLA2, BOP1, BRAF, BRAT1, BRCA2, BRD2, BRI3BP, BRIX1, BSG, BTF3, BTRC, BUB3, BYSL, BZW1, C12orf56, C1QBP, C1orf35, C2CD2L, CA2, CACYBP, CAD, CADM1, CALR, CALU, CAMK2B, CAMK2D, CAMK2G, CAND1, CANX, CAP1, CAPN1, CAPNS1, CAPRIN1, CAPZA1, CAPZA2, CAPZB, CARM1, CARS1, CASK, CAVIN1, CBR1, CBS, CBX2, CBX3, CBX4, CBX5, CBX6, CC2D1A, CCAR1, CCAR2, CCDC124, CCDC47, CCDC8, CCDC85C, CCDC86, CCNK, CCP110, CCT2, CCT3, CCT4, CCT5, CCT6A, CCT7, CCT8, CD2BP2, CDC27, CDC37, CDC42, CDC42EP1, CDC5L, CDC6, CDC7, CDC73, CDIPT, CDK1, CDK16, CDK17, CDK2, CDK5RAP1, CDK9, CDKAL1, CDKN2A, CDKN2AIP, CDKN2B, CDO1, CEBPZ, CENPV, CEP164, CEP170, CEP97, CEPT1, CFAP20, CFL1, CHAMP1, CHCHD1, CHCHD3, CHD4, CHD5, CHERP, CHLSN, CHORDC1, CHP1, CHPT1, CHTOP, CIAO2B, CISD1, CISD2, CISD3, CKAP2, CKAP4, CKAP5, CKB, CKMT1A, CKMT2, CLIC1, CLINT1, CLN6, CLPB, CLPTM1L, CLPX, CLTA, CLTB, CLTC, CMBL, CNBP, CNN2, CNN3, CNOT1, CNOT10, CNOT2, CNP, CNPY2, CNTLN, COA6, COASY, COIL, COL18A1, COLGALT1, COMTD1, COPA, COPB1, COPB2, COPE, COPG1, COPG2, COPS2, COPS3, COPS4, COPS6, COPS8, COQ8A, COQ8B, CORO1C, COX15, COX16, COX4I1, COX5A, COX5B, COX6B1, COX6C, COXFA4, CPNE1, CPNE3, CPOX, CPSF1, CPSF6, CPT1A, CPVL, CRABP2, CREBBP, CRKL, CS, CSDE1, CSE1L, CSK, CSNK1A1, CSNK1A1L, CSNK1D, CSNK1E, CSNK2A1, CSNK2A3, CSNK2B, CSRP2, CSTA, CSTB, CSTF2, CSTF2T, CSTF3, CTBP2, CTCF, CTCFL, CTNNA1, CTNND1, CTPS1, CTSB, CTSD, CTTN, CUL2, CUL3, CUL5, CUL7, CUX1, CWF19L1, CYB5R3, CYC1, CYCS, CYFIP1, CYFIP2, DAD1, DAP3, DARS1, DARS2, DAZAP1, DBN1, DBNL, DBR1, DCAF13, DCAF7, DCD, DCDC2, DCLK1, DCTN1, DCTN2, DCTN4, DCXR, DDB1, DDOST, DDRGK1, DDT, DDTL, DDX1, DDX11, DDX17, DDX18, DDX20, DDX21, DDX23, DDX27, DDX28, DDX39A, DDX39B, DDX3X, DDX3Y, DDX42, DDX46, DDX47, DDX49, DDX5, DDX50, DDX51, DDX52, DDX54, DDX56, DDX6, DDX60L, DEK, DERPC, DGKE, DHCR24, DHCR7, DHRS13, DHRS7B, DHX15, DHX30, DHX9, DIAPH1, DIAPH3, DIDO1, DIMT1, DIPK2A, DIS3, DKC1, DLAT, DLD, DLST, DMAC2, DMAP1, DNAAF5, DNAH10, DNAH5, DNAJA1, DNAJA2, DNAJA3, DNAJA4, DNAJB1, DNAJB11, DNAJB12, DNAJB6, DNAJC10, DNAJC19, DNAJC3, DNAJC7, DNAJC8, DNAJC9, DNM1L, DNM2, DOCK7, DONSON, DPF2, DPM1, DPY30, DPYSL2, DPYSL3, DPYSL5, DRG1, DROSHA, DSC1, DSG1, DSG2, DSP, DTYMK, DUSP11, DUT, DYNC1H1, DYNC1I2, DYNC1LI1, DYNC1LI2, DYNLL1, DYNLL2, DYNLRB1, DYNLRB2, DYRK1A, DYRK1B, EBNA1BP2, ECH1, ECHS1, ECI1, ECI2, ECPAS, EDC4, EEA1, EEF1A1, EEF1A2, EEF1B2, EEF1D, EEF1E1, EEF1G, EEF2, EFTUD2, EGFL7, EHD1, EHD3, EHD4, EHMT1, EHMT2, EI24, EIF2B1, EIF2B3, EIF2B5, EIF2S1, EIF2S2, EIF2S3, EIF2S3B, EIF3A, EIF3B, EIF3C, EIF3CL, EIF3D, EIF3E, EIF3F, EIF3G, EIF3H, EIF3I, EIF3J, EIF3K, EIF3L, EIF3M, EIF4A1, EIF4A3, EIF4B, EIF4G1, EIF4G2, EIF4G3, EIF4H, EIF5, EIF5A, EIF5A2, EIF5AL1, EIF5B, EIF6, ELAC2, ELAVL1, ELOB, ELOC, EMC1, EMC2, EMD, EMG1, EMILIN3, EML4, ENAH, ENO1, ENSA, EPB41L2, EPB41L3, EPHB4, EPM2AIP1, EPPK1, EPRS1, EPS15L1, ERAL1, ERH, ERLIN1, ERLIN2, ERO1A, ERP29, ERP44, ESCO2, ESD, ESYT1, ESYT2, ETF1, ETFA, ETFB, EWSR1, EXD2, EXOSC10, EXOSC2, EXOSC5, EXOSC6, EXOSC7, EXOSC8, EXOSC9, EZR, FABP5, FAF2, FAM120A, FAM3C, FANCI, FAR1, FAR2, FARSA, FARSB, FASN, FASTKD5, FBL, FBN2, FBXO22, FBXO31, FBXW11, FBXW8, FDFT1, FECH, FEN1, FHL1, FIP1L1, FIZ1, FKBP10, FKBP1A, FKBP3, FKBP4, FKBP8, FLG, FLG2, FLII, FLNA, FLNB, FLOT1, FLOT2, FLYWCH1, FMR1, FOXF1, FOXF2, FOXL2, FOXRED1, FSCN1, FSIP2, FTSJ3, FUBP1, FUBP3, FUS, FXR1, FXR2, G3BP1, G3BP2, G6PD, GADD45GIP1, GALK1, GANAB, GAPDH, GAPVD1, GAR1, GARS1, GART, GATA6, GATAD2A, GATAD2B, GCN1, GDI1, GDI2, GEMIN4, GEMIN5, GFPT1, GGCX, GGH, GID8, GIGYF2, GLA, GLO1, GLRX3, GLRX5, GLUD1, GLUD2, GMPS, GNAI1, GNAI2, GNAI3, GNAL, GNAO1, GNAS, GNAT1, GNAT2, GNAT3, GNB1, GNB2, GNB3, GNB4, GNL2, GNL3, GNL3L, GNPAT, GOLGA2, GOLM1, GOT1, GOT2, GPAT4, GPI, GPS1, GPSM1, GRAMD1A, GRB2, GRPEL1, GRWD1, GSPT1, GSPT2, GSR, GSTK1, GSTO1, GSTP1, GTF2I, GTF3C1, GTF3C2, GTF3C3, GTF3C4, GTF3C5, GTPBP1, GTPBP4, GTSE1, GYG1, GYS1, H1-10, H1-2, H1-3, H1-4, H2AC1, H2AC25, H2AC4, H2AC6, H2AX, H2AZ1, H2AZ2, H2BC1, H2BC11, H2BC12, H2BC12L, H2BC13, H2BC14, H2BC15, H2BC17, H2BC18, H2BC21, H2BC26, H2BC3, H2BC4, H2BC5, H2BC9, H3-3A, H3-4, H3-5, H3C1, H3C15, H4C1, HACD3, HACL2, HADH, HADHA, HADHB, HAGH, HARS1, HARS2, HAT1, HAUS5, HAUS6, HAX1, HCFC1, HDAC1, HDAC2, HDAC6, HDGF, HDHD5, HDLBP, HEATR1, HEATR5A, HELLS, HFE, HIC2, HINT1, HK1, HK2, HK3, HLA-A, HLA-B, HLA-C, HLA-E, HLCS, HM13, HMGB1, HMGB2, HMGB3, HNRNPA0, HNRNPA1, HNRNPA1L2, HNRNPA2B1, HNRNPA3, HNRNPAB, HNRNPC, HNRNPCL1, HNRNPCL2, HNRNPCL3, HNRNPCL4, HNRNPD, HNRNPDL, HNRNPF, HNRNPH1, HNRNPH2, HNRNPH3, HNRNPK, HNRNPL, HNRNPM, HNRNPR, HNRNPU, HNRNPUL1, HNRNPUL2, HOXA10, HOXA5, HOXA7, HOXA9, HOXB5, HOXB6, HOXC10, HOXD10, HP1BP3, HPRT1, HRNR, HSD17B10, HSD17B11, HSD17B12, HSD17B4, HSDL2, HSP90AA1, HSP90AB1, HSP90B1, HSPA14, HSPA1A, HSPA1B, HSPA1L, HSPA2, HSPA4, HSPA4L, HSPA5, HSPA8, HSPA9, HSPB1, HSPBP1, HSPD1, HSPE1, HSPH1, HTATSF1, HTRA2, HTT, HUWE1, HYOU1, IARS1, IARS2, IBA57, ICMT, IDH3A, IDH3B, IDI1, IGF2BP1, IGF2BP2, IGF2BP3, IGF2R, IK, ILF2, ILF3, IMMT, IMP3, IMPDH1, IMPDH2, INA, INF2, ING2, INTS11, INTS6, IPO4, IPO5, IPO7, IPO8, IPO9, IQCB1, IQGAP1, IQGAP2, IQGAP3, IQSEC1, IQSEC2, IQSEC3, IRAK1, IRS4, ISOC1, ISOC2, ISYNA1, ITGB1, ITPR3, IVD, JCAD, JPT1, JPT2, JUP, KARS1, KDM1A, KDM3B, KHDRBS1, KHDRBS2, KHDRBS3, KHSRP, KIF11, KIF14, KIF18B, KIF20A, KIF22, KIF23, KIF2A, KIF5B, KIFC1, KLC1, KLF12, KLF13, KLF16, KLHL8, KPNA1, KPNA2, KPNA3, KPNA5, KPNA6, KPNB1, KPRP, KRI1, KRR1, KRT1, KRT10, KRT14, KRT16, KRT17, KRT18, KRT19, KRT2, KRT31, KRT32, KRT33A, KRT4, KRT5, KRT6A, KRT6C, KRT77, KRT78, KRT8, KRT81, KRT83, KRT85, KRT86, KRT9, KSR1, KTN1, L3MBTL3, LAMB1, LAMC1, LANCL1, LARP1, LARP1B, LARP4, LARP4B, LARS1, LAS1L, LATS1, LBR, LCP1, LDHA, LDHB, LEMD2, LEMD3, LETM1, LETMD1, LGALS3BP, LGMN, LIMA1, LIMD2, LIN7A, LIN7C, LLGL1, LLPH, LMAN1, LMAN2, LMNA, LMNB1, LMNB2, LNPK, LOC102724023, LONP1, LONP2, LPCAT1, LPCAT3, LPCAT4, LPGAT1, LRPPRC, LRRC1, LRRC41, LRRC47, LRRC59, LRRFIP1, LSM12, LSM14A, LSM4, LSR, LTA4H, LTBP1, LTV1, LUC7L, LUC7L2, LUC7L3, LYAR, LYZ, MACF1, MACROH2A1, MAD2L1, MAGED1, MAGED2, MAGOH, MAGOHB, MAIP1, MAK16, MANF, MAP1B, MAP4, MAP7, MAP7D1, MAP7D2, MAP7D3, MAP9, MAPK1, MAPRE1, MARCKS, MARK2, MARK3, MARS1, MAT2A, MAT2B, MATR3, MAVS, MAZ, MBD3, MCCC1, MCCC2, MCM10, MCM2, MCM3, MCM4, MCM5, MCM6, MCM7, MCMBP, MCRIP1, MCRIP2, MDC1, MDH1, MDH2, MDN1, ME1, ME2, MED23, METTL17, MGA, MIA3, MICOS13, MICU1, MICU2, MIF, MKI67, MKRN2, MLEC, MLLT11, MMS19, MOB1A, MOB1B, MOGS, MON2, MORF4L1, MORF4L2, MOV10, MPDZ, MPG, MPHOSPH10, MPLKIP, MPP1, MPP2, MRE11, MRPL10, MRPL11, MRPL12, MRPL13, MRPL14, MRPL15, MRPL16, MRPL17, MRPL18, MRPL2, MRPL20, MRPL21, MRPL22, MRPL23, MRPL24, MRPL27, MRPL28, MRPL3, MRPL34, MRPL37, MRPL38, MRPL39, MRPL4, MRPL41, MRPL43, MRPL44, MRPL46, MRPL47, MRPL48, MRPL49, MRPL50, MRPL51, MRPL53, MRPL58, MRPL9, MRPS10, MRPS11, MRPS12, MRPS14, MRPS15, MRPS16, MRPS17, MRPS18A, MRPS18B, MRPS2, MRPS21, MRPS22, MRPS23, MRPS26, MRPS27, MRPS28, MRPS31, MRPS34, MRPS35, MRPS6, MRPS7, MRPS9, MRTO4, MSH2, MSH6, MSN, MT-CO2, MTA1, MTA2, MTCH2, MTDH, MTHFD1, MTHFD1L, MTHFD2, MTOR, MTPAP, MTPN, MTREX, MUS81, MYBBP1A, MYCBP, MYH10, MYH9, MYL12A, MYL12B, MYL6, MYL6B, MYL9, MYO19, MYO1B, MYO1C, MYO1D, MYO5A, MYO5B, MYO5C, MYO6, MYO9A, MYO9B, NAA10, NAA15, NAA16, NAA25, NACA, NAMPT, NAP1L1, NAP1L4, NARS1, NASP, NAT10, NAXE, NCAPD2, NCAPD3, NCAPG, NCAPH, NCBP1, NCBP2AS2, NCKAP1, NCLN, NDC1, NDRG1, NDUFA10, NDUFA13, NDUFA5, NDUFA6, NDUFA8, NDUFA9, NDUFAB1, NDUFAF3, NDUFAF4, NDUFB10, NDUFB11, NDUFB4, NDUFS1, NDUFS2, NDUFS3, NDUFS5, NDUFS7, NDUFS8, NDUFV1, NEFL, NEK1, NES, NET1, NF2, NFXL1, NHERF2, NHP2, NIFK, NIP7, NIPSNAP1, NIPSNAP2, NKRF, NLE1, NLRP14, NME1, NME2, NME4, NMT1, NNT, NOB1, NOC2L, NOC3L, NOC4L, NOL6, NOL7, NOL9, NOLC1, NOM1, NOMO1, NOMO2, NOMO3, NONO, NOP14, NOP16, NOP2, NOP53, NOP56, NOP58, NOSIP, NPEPPS, NPLOC4, NPM1, NPM3, NR1I3, NSF, NSUN2, NSUN5, NT5DC2, NTPCR, NUCLEOLIN, NUDC, NUDT16L1, NUDT19, NUDT21, NUDT5, NUFIP2, NUMA1, NUMB, NUP107, NUP133, NUP153, NUP155, NUP160, NUP205, NUP210, NUP214, NUP35, NUP43, NUP50, NUP54, NUP62, NUP85, NUP88, NUP93, NUSAP1, NXF1, OAT, OBSL1, OCIAD1, OGDH, OGT, OLA1, OPA1, OXA1L, P3H1, P4HB, PA2G4, PABPC1, PABPC4, PABPN1, PAF1, PAFAH1B1, PAICS, PAK4, PALS1, PAM16, PARD3, PARK7, PARP1, PATJ, PATZ1, PAX1, PAX9, PC, PCBP1, PCBP2, PCCA, PCCB, PCDHA1, PCDHA10, PCDHA11, PCDHA12, PCDHA13, PCDHA2, PCDHA3, PCDHA4, PCDHA5, PCDHA6, PCDHA7, PCDHA8, PCDHA9, PCDHAC1, PCDHAC2, PCID2, PCLO, PCM1, PCMT1, PCMTD2, PCNA, PDCD11, PDCD2L, PDCD4, PDCD5, PDCD6, PDCD6IP, PDHA1, PDHB, PDIA3, PDIA4, PDIA6, PDK3, PDLIM1, PDLIM5, PDLIM7, PDS5A, PDZD11, PEBP1, PEF1, PEG10, PELO, PELP1, PES1, PFAS, PFDN2, PFDN5, PFDN6, PFKL, PFKM, PFKP, PFN1, PGAM1, PGAM2, PGAM5, PGD, PGK1, PGRMC1, PHB1, PHB2, PHC2, PHF2, PHF5A, PHF6, PHF8, PHGDH, PIK3C2A, PIK3R1, PIK3R2, PIK3R3, PIMREG, PIN4, PIP, PIP4P1, PISD, PITHD1, PITPNB, PKM, PKN2, PKN3, PKP1, PKP2, PLAA, PLD3, PLEC, PLEKHA5, PLEKHH3, PLK1, PLOD1, PLRG1, PLS3, PM20D2, PML, PMPCB, PNKD, PNN, PNO1, PNP, PNPLA6, PNPLA7, PNPT1, POF1B, POGZ, POLD1, POLD2, POLDIP2, POLDIP3, POLR1A, POLR1G, POLR2A, POLR2B, POLR2C, POLR2E, POLR2H, POLR2J, POLR2J2, POLR2J3, POLRMT, POM121, POM121C, POMGNT1, PPA1, PPAN, PPAT, PPIA, PPIB, PPIF, PPIH, PPIL1, PPP1CA, PPP1CB, PPP1CC, PPP1R10, PPP2CA, PPP2CB, PPP2R1A, PPP2R2A, PPP2R2D, PPP2R3A, PPP2R3B, PPP2R5D, PPP3CA, PPP3CB, PPP3CC, PPP6R3, PRAF2, PRC1, PRDX1, PRDX2, PRDX3, PRDX4, PRDX5, PRDX6, PREB, PRKAA1, PRKACA, PRKACB, PRKAG1, PRKAG2, PRKAR1A, PRKAR2A, PRKCSH, PRKDC, PRMT1, PRMT3, PRMT5, PRP4K, PRPF19, PRPF3, PRPF31, PRPF4, PRPF40A, PRPF6, PRPF8, PRPS1, PRPS1L1, PRPSAP1, PRPSAP2, PRRC2A, PRRC2C, PRRG4, PRXL2B, PSAT1, PSIP1, PSMA1, PSMA2, PSMA3, PSMA4, PSMA5, PSMA6, PSMA7, PSMA8, PSMB1, PSMB2, PSMB3, PSMB4, PSMB5, PSMB6, PSMB7, PSMC1, PSMC2, PSMC3, PSMC3IP, PSMC4, PSMC5, PSMC6, PSMD1, PSMD11, PSMD12, PSMD13, PSMD14, PSMD2, PSMD3, PSMD4, PSMD6, PSMD7, PSMD8, PSMD9, PSME1, PSME2, PSME3, PSMF1, PSPC1, PSRC1, PTBP1, PTCD1, PTCD3, PTDSS1, PTGES2, PTGES3, PTK2, PTMA, PTOV1, PTP4A1, PTP4A2, PTPMT1, PTPN1, PTPN11, PTPN14, PTPN9, PUF60, PUM1, PUM3, PUS1, PWP1, PWP2, PXDN, PXMP4, PYCR1, PYCR2, PYGL, QARS1, QPCTL, QSOX2, RAB10, RAB11A, RAB11B, RAB13, RAB14, RAB15, RAB18, RAB1A, RAB1B, RAB29, RAB2A, RAB32, RAB34, RAB35, RAB38, RAB5A, RAB5B, RAB5C, RAB6A, RAB6B, RAB7A, RAB8A, RAB8B, RAC1, RAC2, RAC3, RACGAP1, RACK1, RAD21, RAD23A, RAD23B, RAD50, RAE1, RAF1, RALA, RALY, RAN, RANBP1, RANBP2, RANGAP1, RAP1A, RAP1B, RAPGEF2, RAPGEF6, RARS1, RARS2, RASSF7, RASSF8, RAVER1, RBBP4, RBBP5, RBBP7, RBFOX1, RBFOX2, RBFOX3, RBM12, RBM14, RBM17, RBM22, RBM23, RBM25, RBM27, RBM28, RBM3, RBM34, RBM39, RBM4, RBM42, RBM4B, RBM8A, RBMS1, RBMS2, RBMS3, RBMX, RBMXL1, RCC1, RCC2, RCL1, RCN1, RCN2, RCOR1, RDH13, RDH14, RDX, RECQL, RECQL4, RER1, RFC1, RFC2, RFC3, RFC4, RFC5, RGPD3, RGPD5, RGPD8, RHOA, RHOC, RHOT1, RHOT2, RICTOR, RIF1, RING1, RIOX1, RMDN1, RNF138, RNF2, RNF20, RNGTT, RNH1, RNMT, RNPS1, RO60, RPA1, RPA3, RPF2, RPL10, RPL10A, RPL10L, RPL11, RPL12, RPL13, RPL13A, RPL14, RPL15, RPL17, RPL18, RPL18A, RPL19, RPL21, RPL22, RPL23, RPL23A, RPL24, RPL26, RPL26L1, RPL27, RPL27A, RPL28, RPL29, RPL3, RPL30, RPL31, RPL32, RPL34, RPL35, RPL35A, RPL36, RPL36A, RPL36AL, RPL37A, RPL38, RPL4, RPL5, RPL6, RPL7, RPL7A, RPL7L1, RPL8, RPL9, RPLP0, RPLP1, RPLP2, RPN1, RPN2, RPP25L, RPP30, RPRD1B, RPS10, RPS11, RPS12, RPS13, RPS14, RPS15, RPS15A, RPS16, RPS17, RPS18, RPS19, RPS2, RPS20, RPS21, RPS23, RPS24, RPS25, RPS26, RPS27, RPS27A, RPS28, RPS29, RPS3, RPS3A, RPS4X, RPS5, RPS6, RPS7, RPS8, RPS9, RPSA, RPUSD3, RPUSD4, RRBP1, RRM1, RRP1, RRP12, RRP15, RRP1B, RRP36, RRP7A, RRP9, RRS1, RSL1D1, RTCB, RTKN, RTN4, RTRAF, RTTN, RUVBL1, RUVBL2, S100A11, S100A8, S100A9, SACK1D, SAE1, SAFB, SAFB2, SALL2, SAMD1, SAMD4B, SAMHD1, SAMM50, SAP130, SAPCD2, SAR1A, SAR1B, SARNP, SARS1, SARS2, SART1, SART3, SCAF8, SCAMP2, SCAMP3, SCCPDH, SCD, SCD5, SCFD1, SCML1, SCNM1, SCO2, SCP2, SCRIB, SDCBP, SDF2L1, SDF4, SDHA, SDHB, SEC11A, SEC13, SEC16A, SEC22B, SEC23A, SEC23B, SEC23IP, SEC24A, SEC24C, SEC31A, SEC61A1, SEC61B, SEC63, SEH1L, SEMG1, SEMG2, SENP1, SENP3, SEPTIN11, SEPTIN2, SEPTIN7, SEPTIN8, SEPTIN9, SERBP1, SERPINH1, SET, SETSIP, SF1, SF3A1, SF3A2, SF3A3, SF3B1, SF3B2, SF3B3, SF3B4, SF3B5, SF3B6, SFPQ, SFXN1, SFXN2, SFXN3, SFXN4, SGF29, SGPL1, SHANK2, SHMT1, SHMT2, SIN3A, SINHCAF, SIRT2, SIRT5, SKI, SKIC2, SKIC3, SKIC8, SKP1, SLC16A1, SLC1A3, SLC1A5, SLC25A1, SLC25A10, SLC25A11, SLC25A12, SLC25A13, SLC25A17, SLC25A19, SLC25A21, SLC25A22, SLC25A3, SLC25A33, SLC25A36, SLC25A4, SLC25A5, SLC25A6, SLC27A2, SLC27A4, SLC2A1, SLC30A9, SLC38A1, SLC39A14, SLC3A2, SLC7A5, SLFN11, SLIRP, SLX9, SMAD2, SMAD3, SMAD9, SMARCA2, SMARCA4, SMARCA5, SMARCB1, SMARCC1, SMARCC2, SMARCD2, SMARCD3, SMARCE1, SMC1A, SMC2, SMC3, SMC4, SMCHD1, SMN1, SMNDC1, SMPD4, SMU1, SNAPIN, SND1, SNRNP200, SNRNP40, SNRNP70, SNRPA, SNRPA1, SNRPB, SNRPB2, SNRPC, SNRPD1, SNRPD2, SNRPD3, SNRPE, SNRPF, SNRPG, SNRPN, SNTB2, SNU13, SNW1, SNX2, SNX6, SOD1, SON, SORD, SP1, SP2, SP3, SPAG9, SPATA13, SPCS2, SPECC1, SPHK2, SPRR2A, SPRR2B, SPRR2D, SPRR2E, SPRR2F, SPRR2G, SPTAN1, SPTBN1, SPTBN5, SPTLC1, SQOR, SRI, SRM, SRP14, SRP54, SRP68, SRP72, SRP9, SRPK1, SRPK2, SRPK3, SRPRA, SRPRB, SRRM2, SRRT, SRSF1, SRSF11, SRSF2, SRSF3, SRSF4, SRSF5, SRSF6, SRSF7, SRSF8, SRSF9, SSB, SSBP1, SSR1, SSR4, SSRP1, ST13, STAG2, STAT3, STAU1, STIP1, STK25, STK26, STMN1, STOML2, STRAP, STRN3, STT3A, STT3B, STUB1, STX17, STX7, SUB1, SUCLG1, SUGP2, SUGT1, SULT1A1, SULT1A2, SUMO2, SUMO3, SUMO4, SUN2, SUPT16H, SUPT5H, SURF4, SYMPK, SYNCRIP, SYNE2, SYNGR2, SYNJ2, TACO1, TAF15, TAF6L, TAGLN2, TALDO1, TAMM41, TAOK1, TAOK2, TARDBP, TARS1, TARS2, TBC1D15, TBCA, TBCB, TBCE, TBL1X, TBL1XR1, TBL1Y, TBL2, TBL3, TCERG1, TCOF1, TCP1, TEAD1, TEAD2, TEAD3, TEAD4, TECR, TELO2, TES, TEX10, TFAM, TFB2M, TFG, TFRC, TGM3, THAP11, THEM6, THOC1, THOC2, THOC6, THRAP3, TIA1, TIAL1, TIGD5, TIMM13, TIMM21, TIMM23, TIMM23B, TIMM44, TIMM50, TJP1, TKT, TLE1, TLE2, TLE3, TLE4, TLN1, TM9SF2, TM9SF3, TMA16, TMED10, TMED9, TMEM126A, TMEM165, TMEM201, TMEM209, TMEM259, TMEM33, TMEM43, TMF1, TMOD3, TMPO, TMT1A, TMX1, TMX3, TNPO1, TNPO2, TNPO3, TOMM20, TOMM22, TOMM34, TOMM70, TOP1, TOP2A, TOP2B, TOR1AIP1, TP53, TP53BP1, TP53BP2, TPI1, TPM1, TPM2, TPM3, TPM4, TPP1, TPP2, TPR, TPT1, TPX2, TRA2A, TRA2B, TRAF3IP2, TRAFD1, TRAM1, TRAP1, TRIM24, TRIM25, TRIM28, TRIM33, TRIM65, TRIP11, TRIP13, TRIP6, TRIR, TRMT112, TRMT2A, TRPC3, TRPC6, TRPC7, TRRAP, TSFM, TSG101, TSLIG3A, TSLIG3B, TSN, TSR1, TSR3, TTLL12, TTN, TUBA1A, TUBA1B, TUBA1C, TUBA4A, TUBB, TUBB2B, TUBB3, TUBB4A, TUBB4B, TUBB6, TUBB8, TUBG1, TUBG2, TUBGCP2, TUBGCP3, TUBGCP4, TUFM, TXLNA, TXN, TXNDC12, TXNDC5, TYSND1, U2AF1, U2AF2, U2SURP, UBA1, UBA2, UBA52, UBAC2, UBAP2L, UBB, UBC, UBE2I, UBE2K, UBE2L3, UBE2M, UBE2N, UBE2V1, UBE2V2, UBE3B, UBE3C, UBQLN1, UBR4, UBR5, UCHL1, UCK1, UCK2, UFD1, UGGT1, UMPS, UNC45A, UPF1, UPF3B, UQCC1, UQCC2, UQCC5, UQCR10, UQCRB, UQCRC1, UQCRC2, USP10, USP14, USP17L1, USP17L10, USP17L11, USP17L12, USP17L15, USP17L17, USP17L18, USP17L19, USP17L2, USP17L20, USP17L21, USP17L22, USP17L23, USP17L24, USP17L3, USP17L4, USP17L5, USP17L8, USP39, USP43, USP5, USP7, USP9X, UTP11, UTP14A, UTP14C, UTP6, UTRN, VAMP2, VAMP3, VAPB, VARS1, VAT1, VBP1, VCL, VCP, VDAC1, VDAC2, VDAC3, VEZF1, VIM, VPS26A, VPS35, VTN, VWA8, WARS1, WBP2, WDR12, WDR18, WDR3, WDR36, WDR5, WDR6, WDR77, WIZ, WNK1, WRNIP1, WWC2, XPO1, XPO5, XPO7, XPOT, XRCC5, XRCC6, XRN1, XRN2, YAP1, YARS1, YARS2, YBX1, YBX3, YEATS4, YIPF5, YME1L1, YRDC, YTHDC2, YTHDF2, YTHDF3, YWHAB, YWHAE, YWHAG, YWHAH, YWHAQ, YWHAZ, YY1, ZBTB10, ZBTB21, ZBTB4, ZBTB45, ZBTB9, ZC3H11A, ZC3H14, ZC3H15, ZC3H7A, ZC3HAV1, ZFP64, ZFP91, ZFR, ZG16B, ZIC2, ZKSCAN1, ZKSCAN8, ZMPSTE24, ZMYM2, ZMYM4, ZMYND8, ZNF146, ZNF148, ZNF207, ZNF219, ZNF24, ZNF281, ZNF316, ZNF326, ZNF346, ZNF358, ZNF362, ZNF384, ZNF385A, ZNF408, ZNF444, ZNF512, ZNF512B, ZNF536, ZNF574, ZNF579, ZNF592, ZNF598, ZNF628, ZNF629, ZNF638, ZNF687, ZNF696, ZNF711, ZNF740, ZNF768, ZNF771, ZNF787, ZNHIT6, ZSCAN26

Column: MSB-19-e11024-s014.xlsx-Fig_2_FC_table_interactors-Protein
Caption: and phosphorylation sites in response to phosphatase inhibition (Fig 2A; Appendix Fig S2A–H; Dataset **EV1**)  Dataset EV1  Click here for additional data file
Genes (32): AMOT, AMOTL1, AMOTL2, BTRC, CCDC85C, EEF1A2, FBXW11, FMR1, FXR2, HSPA4L, LATS1, LIN7A, MPDZ, NF2, NHERF2, PALS1, PATJ, PPP1CB, PPP1CC, PTPN14, RASSF8, TEAD1, TEAD2, TEAD3, TEAD4, TP53BP2, YWHAB, YWHAE, YWHAG, YWHAH, YWHAQ, YWHAZ

Column: MSB-19-e11024-s003.xlsx-Fig_4_KO_validation-Intensity_values
Caption: and RHOA levels compared with parental controls, respectively (Fig EV3; Appendix Fig S8C–E; Dataset **EV5**)  Dataset EV5  Click here for additional data file
Genes (9): ACTB, LATS1, LATS2, NF2, PTPN14, RHOA, STK3, STK4, YAP1

Column: MSB-19-e11024-s008.xlsx-Fig_3_Phosphorylation_effects_o-Gene_name
Caption: the AP‐BNPAGE experiment and one multiple‐site mutations, 5SA; Fig 3F; Appendix Fig S6A–F; Dataset **EV3**  Dataset EV3  Click here for additional data file
Genes (23): AMOT, AMOTL1, AMOTL2, CCDC85C, FBXW11, LATS1, LIN7C, MOB1A, MOB1B, MPDZ, NHERF2, PALS1, PATJ, PTPN14, TEAD1, TEAD3, TP53BP2, YWHAB, YWHAE, YWHAG, YWHAH, YWHAQ, YWHAZ

Column: MSB-19-e11024-s009.xlsx-Fig_3_protein_phospho_profile-ID
Caption: profiles of protein and YAP1phosphopeptides (Fig 3B; Appendix Figs S3, S4, and S5A–H; Dataset **EV2**)  Dataset EV2  Click here for additional data file
Genes (26): AMOT, AMOTL1, AMOTL2, CCDC85C, FBXW11, HSPA4L, LATS1, LIN7C, MOB1A, MOB1B, MPDZ, NHERF2, PALS1, PATJ, PTPN14, TEAD1, TEAD3, TEAD4, TP53BP2, YAP1, YWHAB, YWHAE, YWHAG, YWHAH, YWHAQ, YWHAZ

Column: MSB-19-e11024-s009.xlsx-Fig_3_protein_phospho_cluster-protein
Caption: profiles of protein and YAP1phosphopeptides (Fig 3B; Appendix Figs S3, S4, and S5A–H; Dataset **EV2**)  Dataset EV2  Click here for additional data file
Genes (24): AMOT, AMOTL1, AMOTL2, CCDC85C, FBXW11, LATS1, LIN7C, MOB1A, MPDZ, NHERF2, PALS1, PATJ, PTPN14, TEAD1, TEAD3, TEAD4, TP53BP2, YAP1, YWHAB, YWHAE, YWHAG, YWHAH, YWHAQ, YWHAZ

Column: MSB-19-e11024-s011.xlsx-Fig_4_effectKO_YAP1interactor-ID
Caption: Overall, we quantified 29 interacting proteins and eight YAP1 phosphopeptides (Appendix Fig S9A–E; Dataset **EV6**)  Dataset EV6  Click here for additional data file
Genes (29): AMOT, AMOTL1, AMOTL2, BTRC, CCDC85B, CCDC85C, FBXW11, LATS1, LIN7C, NF2, NHERF2, PALS1, PARD3, PATJ, PTPN14, RAPGEF6, STK3, TEAD1, TEAD3, TEAD4, WBP2, WWC2, WWC3, YWHAB, YWHAE, YWHAG, YWHAH, YWHAQ, YWHAZ
